Paper: PMC13740325 (part 4 of 4)
Source: Rummagene, which extracts columns of genes from supplementary tables. Genes are given as human symbols even where the study used another organism, and not in the table's order.

Column: 41467_2026_78415_MOESM5_ESM.xlsx-Fig_4F--T_SN
Genes (2125): FCHSD1, ARPC5, CRYAB, COL1A2, DDAH2, EPPK1, AP2S1, ATP11B, WASF2, SERPINB13, HSP90B1, BZW2, CLCN3, CEACAM7, GLOD4, SERPINF1, PSAT1, RPS25, WDR1, GLG1, PLB1, COPZ1, TM9SF4, IL36G, SNRPF, ELOVL7, KPNB1, MX1, GAN, PRCP, ITM2B, UBA2, ECH1, ATP5PD, HLA-DPA1, PRSS22, DAPK1, TMPPE, SLC40A1, HSPA5, EIF2S2, HNRNPH2, LYPLA1, HACL1, HSPA13, RPS14, H3-7, FABP9, ITIH4, EFHD1, SIDT2, NRDC, PACSIN2, PSCA, DDX46, CSE1L, GBP6, SPCS2, ABI1, EMC1, RDH12, CD109, TMEM106B, CPSF7, KDELR1, ERMP1, MIF, RUVBL2, AP3M1, CLIC1, CDH1, DNAJB1, TCP1, TMEM50A, AHNAK, CHAD, RPS19, NME2, SLC49A4, QPCT, CASP14, SEC11C, KRT6B, GSS, ATP5MG, SNRPG, APOB, AK1, SNRPD3, UQCRQ, CNOT12, MAPK14, ABCD1, ARF6, WNT3, SLC44A2, PCYOX1, MYL1, RPL18A, H2AC19, GGCT, EIF1AX, ATP6V0C, GAA, ABHD12, AKR1C1, ARF5, ALDH3A1, IDH1, BAIAP2, GPI, HLA-C, NUP62, DMBT1, LRRC59, PICALM, HACL2, GBE1, ZG16B, GARS1, ARL6IP1, GLRX, PAFAH1B2, KRT9, LY6D, PSMC3, TLR3, MTCH2, RPN1, SCARB2, GNA13, RAB25, MGST2, PSMA1, STX8, DPAGT1, KLK13, SCP2, CTSG, KLK9, USP11, OAS3, ELP6, PLCD3, VTA1, CAPN7, PRTN3, TREX2, NQO2, CALR, BRK1, CLTC, TOLLIP, HDHD2, AP1M2, EIF4A1, HBB, DHRS1, KIF5B, PLCXD1, CTNND1, SNX6, CGN, PITPNB, SAE1, IDE, UBE2K, FCGBP, S100A3, THBS1, TMPRSS11F, C6orf58, TM9SF3, SEC61G, SRPRB, PSMD10, RPL18, CAST, RAB4A, ALAD, SEC61A1, RPL28, CMAS, CA2, ME1, EIF1, HIP1R, KPNA6, HSD17B4, TMX4, ARL1, SLC27A6, CST1, PHB1, GPT, XPO1, RPS12, ACP2, NEMF, NIBAN2, RBM14, APEX1, DNM2, CRYZ, FBP1, LSM7, CAB39, SLC3A2, APOA4, PABPN1, AK2, SNAPIN, VCAN, VAPA, CYSRT1, CTTN, ADK, NOMO3, NKPD1, TWF1, RBBP4, G6PD, CPVL, TBC1D22B, CLIP1, HNRNPUL2, FGG, APEH, NOMO2, GOLGA7, NAXD, H4C16, ATIC, MYG1, ANXA4, H2BC5, PRB3, SEPTIN8, HMOX2, EML2, MAB21L4, SDR9C7, POF1B, ANXA3, SUCLG1, EIF2S1, TMEM179B, HEXB, YWHAH, SBSN, STIP1, SQOR, TMEM165, H2BC18, ILF2, COX5A, CSDE1, SEMG1, RAB1B, WIPI2, QARS1, HSD17B10, EIF3C, MUC5AC, ATP2A2, LGALS8, CRPPA, RAB5C, NPC1, ECPAS, VMP1, FH, TALDO1, FAM25G, DHRS9, EIF4H, PSMD14, ASPRV1, PI4KA, IFI16, HDLBP, NAGK, B4GALT1, H3C12, SFXN4, RPS20, MDH1, VKORC1L1, HSD17B12, PRDX3, TMT1A, CARS1, PTGES3, PSMA2, SUN1, NUDC, RANBP1, M6PR, NSF, CTNNB1, GPD2, SORCS2, SSR3, MGLL, MIEN1, FAABTP, FAF2, ALDH3A2, STK24, CKM, KCTD12, UBE2D1, HLA-DRA, CD207, PSMD3, CARHSP1, NPM1, APOD, XPNPEP1, MTAP, TUFT1, FBL, KDELR2, ARPC1A, PGAM1, RNF39, RPS23, DHRS11, SLC15A1, ATP5PB, PRKCSH, SOD2, TUT7, SPTBN2, TNNT3, BZW1, TPI1, CUL3, VARS1, ASAH1, LSM6, ATG9B, NUP205, CYC1, SUN2, TMEM45A, TRIP12, GCHFR, COPS5, CALHM4, FGA, RAB13, MUC5B, DNM1L, ALG9, NDUFS3, CDC34, GPRC5A, ATP12A, SDR16C5, WFDC12, HPX, ACSL1, H2BC13, LCN2, OPLAH, CEP83, ANXA6, RBBP7, BRAF, COASY, TUBB6, S100A2, DDX19B, MOGS, PYCR3, PLG, CHP1, SPINK5, PGLS, SSB, ENDOD1, S100A16, EIF3L, RPS18, SET, RPS7, RNH1, RBM3, EIF1B, HP, ACADVL, MYH14, CLPTM1, LEMD2, OSTF1, DYNC1LI1, TUBA3D, CDC42, MCCC2, LSM8, ARHGDIB, DDOST, RAP1B, PRB2, SND1, GOT1, SPINT1, SEL1L, VDAC3, LMNA, GTF3C3, PPIB, LPCAT3, VCL, ILF3, COX4I1, ARAF, GCA, TRIM29, ATP5ME, ACOT11, GYS1, SLC35F6, LIPN, S100A9, LGALS3, TAF15, FGB, PPP3R1, DBNL, ATP6V1C2, STRN, FAH, SERBP1, ASL, CLIC4, UGP2, RPL5, RAD23B, ATL3, EIF3F, ARPC1B, ATP6V1A, RPL26L1, RPS26, ANO10, WDR45B, AMY1A, SPNS1, NIT2, MFGE8, UGGT1, LGMN, SEC22B, SEC11A, PON2, PPP2R5A, DUOX1, MACF1, FAHD1, PIGS, LSS, PON3, KCTD4, CD1A, PIGR, NEDD8, GUSB, TMEM208, RPN2, ALDH9A1, TYMP, ANP32E, PEX11B, KPNA1, ELOVL1, PSMD2, GNAI3, TPM4, APOA2, LTF, FBLN5, UBC, LLGL2, S100A7A, RNF13, ACAD9, HSD11B1, TMEM43, PURA, RAB6A, RAP1A, PRDX5, ITGAM, ORM1, H2BC14, TMEM167A, COX6C, RPS10, SEMG2, IDUA, RAC1, CAPNS1, DHX32, TMOD3, ZMPSTE24, CRAT, EIF3I, CYP4F22, EHD1, NIPBL, TOMM5, UPF1, HNRNPL, PRKACA, YWHAE, HADHB, NDUFA11, ATP13A1, BRI3BP, TPT1, SMPDL3B, SUCLG2, DHX9, EMC7, HSPA2, PAXX, NBEAL2, MRI1, MPDU1, CTNNBIP1, PTDSS1, NUCKS1, U2AF1, CRNN, LGALS3BP, ARHGAP29, EIF2S3, LYZ, H2BC15, ESYT1, CDIPT, SERPINA3, ARRB1, DHCR7, S100A14, CKB, ATP7A, CBR1, RCC1, TNPO2, SRSF3, PSMD8, H2AC20, PYGM, ESD, ITPR2, CCT3, LGALS1, VCP, TTLL12, RARS1, RAB8B, NUP54, HNRNPD, GAPDH, BPNT1, ACOT13, SEC24C, COXFA4L3, EML4, ACO1, PROS1, CSNK2A2, ALOX12, CALM1, DNASE2, PI15, AP2M1, CRIP1, SKP1, EIF3B, GCN1, SH3GL1, SERPINB8, NAMPT, GET3, SEPTIN9, TMEM97, ABCB6, NT5C2, PFN1, PREP, DAD1, PI4K2A, GLO1, SNRPD1, S100A11, PSMC6, SNRPA, HSPD1, SUMO2, HLA-DRB5, CCT7, MSMO1, GALNT2, USP15, PYDC1, ALG6, RUVBL1, CBR4, SNX3, NUCLEOLIN, NDUFS1, METRNL, S100A13, CNIH4, CFH, TMEM45B, GSTK1, CTSH, ACTA2, UQCRC2, AMY1B, PRKDC, THAP4, SELENBP1, HMGN3, ANXA7, ELP4, SNX1, YIF1A, FAM3C, SERPINB2, DSC2, RTCB, PCBD2, SPR, ADH7, NOMO1, HPRT1, TP53I3, ASPH, TSPAN7, NUP107, S100A10, RAB5A, CAPZA2, PSMC5, DNAJB6, HADHA, GDPD3, ENO1, AP2B1, SUMO3, DARS1, RPLP0, EPRS1, SLC44A1, DENND4C, MYO1E, ALDH1A1, ACOX1, SAMM50, RPS3, SNX5, DPP7, ARL6IP5, UBAC2, MELTF, GCNT1, TMEM79, PTGS1, RALB, SNRPD2, HEXA, MOSPD2, MYO6, PITRM1, FBXO3, H2BC10, MVD, RPL12, HPSE, ACTR3, UGDH, SULT2B1, RAB3C, STXBP2, VPS35, UBE2D2, PRMT5, FITM2, ACER1, STARD5, ARHGDIA, ADIRF, GLTP, TTR, MAOA, AP2A2, SCGB2A2, GANAB, OTUB2, FAU, DAG1, STOM, SLC12A6, GNPNAT1, RAB38, BPNT2, RPL4, SERPINB1, MAN2B1, NT5C3A, RPS3A, EEA1, PSMA6, NUCB2, EIF2B3, NPLOC4, CDC50A, LMAN2, TARS1, MARCKS, IMPDH2, UPK3BL2, EWSR1, UQCRC1, KRTAP24-1, RAB10, TRIM16, VSIG10L, GSTP1, KLK7, PSMD12, SLURP2, SSRP1, SRM, FBXO6, CD63, SMAP2, MPST, EXOC2, SORT1, ARL8B, ALDOC, CLINT1, LAMP2, CISD2, DDX17, RPL22, DDX19A, TRIM46, MYH9, PSMA5, BTF3L4, NEU2, TMED5, ARCN1, PLRG1, MAN2B2, UNC45A, COPS6, SERPINB7, BRCC3, ATP2B4, RPP14, MT-CYB, VMA21, GNA11, BSG, VTI1A, PEA15, EEF1B2, MGP, PRKCD, RRAGD, DSG4, SIAE, SPRR4, GM2A, SCEL, HNRNPA0, RAB35, RPP30, PSMB8, ELL, DIPK2A, CERS4, OXSR1, RPS28, LGALSL, MGST1, PGM1, TATDN1, F11R, TMEM164, CFL1, TXN, NDUFB10, SMPD3, PSMB6, SPPL2A, C1orf116, TKT, BLVRB, REXO2, A2ML1, IDS, GOT2, GJA1, EPX, TSG101, YWHAZ, HSD17B8, IL36RN, LANCL1, TMEM109, DHX36, SSBP1, TIAL1, ATP6V1F, NUCB1, ALOX12B, RPSA, ABCA12, ARPC5L, MAGOH, NEBL, HTRA1, NACA, UBA52, SNAP29, MTPN, HNRNPM, CHMP2A, NIPSNAP1, STT3A, APOC1, UBE2V1, MYH10, NMNAT1, NEU1, CHMP1A, DCTN1, LCN1, CSTA, YKT6, PTK6, RPL3, PRSS8, EPS8L2, CST6, HNRNPA3, S100A4, ELAVL1, KRTDAP, LARS1, MANF, CKMT1B, FLNA, DTD1, SNRPE, CLDN9, NCSTN, H2AZ1, ERG28, C4B_2, DUSP22, ESYT3, SKIC2, NDRG2, H2AC1, MANBA, PABPC1, TIMP1, KLK6, NUP85, ATP5F1D, RPS5, TTC9, TOMM40, CLDN3, PKP3, USP5, NDRG1, LXN, CAPN2, PSME1, EIF5A, APP, PFKP, PPP4R1, EIF3M, RPL15, ALDH7A1, FKBP4, APCS, GNB2, TGM3, MAPK1, TACSTD2, SLC30A7, IDH2, RBBP5, PA2G4, ATP5PO, HBA2, PPP1CA, TUBB, KDSR, GPHN, CRYBG1, SERPINB5, SIGMAR1, CHI3L1, TMEM40, HSPB1, KTN1, SORD, ANKH, GNPDA1, SEC23IP, CCT5, STX5, SF3B1, CSK, CLN8, RO60, HAGH, ERP44, ACTBL2, AADACL2, H1-0, EIF6, CRKL, XRCC5, ST13, MAN2A1, EEF2, SLC25A6, IL37, DHRS4, KLK10, HAO2, FKBP3, PSPH, CCT6A, NLRP10, PLIN3, PPP2CA, PDCD10, RAB2A, HNRNPH1, TPP2, TF, PITPNA, FASN, ERGIC1, PSMC1, SYPL1, GSTO1, H2AZ2, SARS1, PSMB4, AP1G1, SEPTIN5, ACTR1A, DDX39B, ACP3, MT-CO2, RPL24, TMEM50B, GGH, RAB27B, RPL27, PNPT1, XRCC6, PPP2R1A, ELOVL4, LTA4H, PPP2CB, RNF225, PSMD6, HYOU1, PDLIM2, C3, VDAC1, MAT2A, FARSB, ACBD5, RPS8, DNAJA2, LY6G6C, CYCS, PIP, UBA6, SEPHS1, SCGB1D2, MNDA, PDCD6, ATP2B3, TMSB4X, PPT2, MYL6, PCBP1, DDX1, CAP1, PRMT1, RNF170, RHCG, TMED7, HK1, HSP90AA1, ANKRD22, H1-5, MATR3, EEPD1, DNASE1L2, INPP5D, RNMT, TNNT1, ARPC4, MSN, GOLM1, MT-ND2, CTSC, VAMP3, IPO7, EPN3, CPNE1, CAMK2D, SGSH, PSMB5, IVL, HSPH1, RPL23, TMED2, NADSYN1, TPP1, H2BC9, YWHAG, DNAJB11, CPE, HECTD1, GNG12, TUBB4B, ATP6V0A1, NCKAP1, TCAF2, LSM2, SURF4, VIM, DDX6, ACAA1, KPRP, PDXK, ARSA, ORM2, FAM162A, AMY1C, IFI30, CPA4, ARF4, RPL26, SRSF7, AZGP1, RPL23A, BLVRA, PDHB, EIF1AY, EIPR1, DNAJA1, SLC25A5, PRB1, DCTN2, CNN2, H3C13, TBC1D22A, MUCL1, MVP, SLC37A2, FABP7, SERPINC1, RPS27, PMVK, GTF2A1, RPL13A, CES4A, RNPEP, CTNNA1, CYBB, SMPD1, DPYSL2, CEL, PTPRE, DBI, MAL2, TMEM200C, CAPZA1, TCN1, EEF1A2, ABHD17B, UBA1, CDSN, FIS1, DCXR, FLNB, MROH1, EML6, UBE2D4, CORO1C, TXNRD1, SERPINA1, PPA1, GLUL, HMGN2, LCE6A, GOLGA3, HAO1, LORICRIN, ACYP2, RBBP9, MYDGF, ANXA2, TLCD1, CD9, PDLIM5, CRCT1, ST6GAL1, PLCB3, PLSCR3, CYB5R3, GPR107, RPS11, IL18, SON, LMO7, RPL34, NAGLU, LACRT, HAL, RPS16, AHCY, STUB1, MROH6, OPRPN, ATP6V0A2, RIDA, VPS29, ATP6V0D1, CALML3, KARS1, TRIM28, TFAP2D, HARS1, GAR1, PAFAH1B3, SOD1, UQCR10, RPS9, ALOX15B, GFUS, FAM25C, GPR108, CST3, TPD52L2, TFG, DIP2A, TRMT11, ACOX3, GDE1, NDUFA5, DPYSL3, DNAJB12, DPP4, KLHL18, GNAI2, TXNL4A, SCGB1A1, SVIL, HEBP2, PRDX4, DSC3, CCT8, CERS3, UPK3BL1, DYNC1H1, MYADM, SEPTIN11, PHB2, RPS15A, KLK5, NAPA, CNP, UBLCP1, COX5B, PKP1, NIPSNAP3A, CAT, RPS6KA3, HLA-DRB3, CLU, LYPLA2, CRISP3, RHOA, TMED10, H1-2, SLC30A1, TXNDC17, RARRES1, RPL10A, NCCRP1, NAPRT, ATP6V1B2, RAF1, HNRNPC, GPX3, EGFR, RPS2, USP9X, RPS6, PNP, SPTBN4, DERL1, GMPR2, PADI3, HMGCS1, ABHD12B, A2M, FSCN1, LONP2, LNPEP, COPA, NME1, ACP7, HMGA1, NAXE, CTSV, CYB5R2, LETM1, RPL27A, NANP, ALOXE3, PPP3CA, CTSZ, SSR4, SLC61A1, COMMD5, ATAD1, LFNG, RPL7A, SLC25A11, HM13, TIMP2, TMED9, HACD3, RANGAP1, RNASE7, TECR, ATP5MC2, ACAP1, NARS1, PTBP1, FUT3, GMPPB, PSMB9, SPCS3, DHCR24, UFD1, PDIA3, MDH2, APOBEC3A, SLC37A3, TMBIM1, LSM3, HSP90AB1, PRDX1, HSPB8, KRT81, GNS, HNRNPA2B1, GPX4, APOH, UBB, WDR36, IL1R2, DERA, SYNGR1, CSNK1E, SERPINB3, ACAT2, POR, RPTN, TJP2, FUCA2, TPD52, TRA2A, PROCR, COPB1, ELOVL3, PRR27, SH3GLB2, CCAR2, SUB1, KIF13B, APOA1, DNPH1, GLB1, PRDX6, CST4, RPL31, PLA2G2A, ACLY, MAPK3, OTUB1, NUDT21, FDCSP, TPPP3, TMED3, PLLP, ENO3, SCGB2A1, BPIFA1, COMT, PLP2, PGK1, EEF1G, HBD, SH3BGRL3, LAMP1, ALDH1A3, RPL38, RABGGTA, CORO1B, DSP, UBE2H, DHX15, RPLP1, LDHB, PPL, HNRNPF, CTBS, PSAP, EIF4G1, STAT1, STAT6, PPA2, PSMA4, PSMA3, DDB2, PGRMC2, BPI, PTGES, CLIC3, CD44, EEF1A1, ATP5F1B, H3-4, SRSF1, RPS17, PSMB10, CFAP184, PLD2, UFM1, RAB18, CALM2, DECR1, CTSL, MUC7, SLC39A7, PSMB7, HNRNPA1, EMC10, OLA1, EPS8L1, CORO1A, GALNS, SYNE2, CDA, PXMP4, NOP56, PLCD1, P4HB, SAMD9, KLK14, LYG2, PTMA, GBP2, TBC1D23, FRRS1, SSR1, SERINC3, CHMP2B, USO1, GALE, DYNLL1, LPO, MLEC, NUP98, RASAL1, BANF1, PSME3, METAP2, GBA1, RPL14, HSPA8, PGM3, PSMB3, SYNCRIP, TMED1, SEMA7A, TMTC3, PHGDH, YOD1, CTSB, CEACAM19, PFKL, NIF3L1, PRXL2A, PCMT1, HTATIP2, CFB, TARDBP, TADA2B, PTGR1, YWHAQ, RAB11B, HEPHL1, ITPA, DSG3, PYGL, MTREX, DLST, RPL21, TXNL1, SYVN1, PRRC1, KRT78, ANG, SYNGR2, ANPEP, CRABP2, TM9SF2, RAP2B, YWHAB, PRDX2, HSPA1B, TCHH, ERLIN1, APRT, TLN1, NAAA, VSIG8, TAP1, TMEM14C, NDUFB4, HERC4, GART, CALM3, ALG8, RPL11, SPRR3, STXBP3, HINT1, OSBPL2, FAM8A1, GNPDA2, S100A7, SERPINB12, TOM1, GPLD1, CCT2, H6PD, PODXL, ATP6V1D, MYL12B, RACK1, TINCR, CLDN6, PAM, DKC1, ACAD8, EEF1D, CSTB, MYL12A, RPL35, PSAPL1, ACTN4, AGTRAP, SCGB1D1, PCCB, ECHDC1, PLA2G4E, CS, SNRPN, S100P, ATG7, MLF2, CRISPLD2, ATP6AP2, PTPA, ECM1, UBL5, S100A12, QSOX1, RAC2, FDPS, RPL17, CAPN1, CAPZB, TUBB3, ATP5F1C, LIPK, SFPQ, PRDM1, ATP1B1, ACOT7, GLUD1, NPEPPS, KCTD5, ERO1A, ALDOA, FGFBP2, MSLN, PGD, GLB1L2, NSDHL, TUBA3C, KYNU, PLK3, LRPPRC, TEAD3, LMAN1, ATP6V1H, STAT3, JMJD7, DYNLL2, ARG1, LRBA, TNPO1, AKR1B1, CKAP4, EIF4A3, CREG1, NPC2, UBE2L3, TMEM33, SNRPB, UQCRB, MPO, SUMF2, IAH1, PPIA, RALA, ALDH5A1, HMOX1, HMGB1, ANXA11, TCF7L2, FMOD, MYO5B, RAB3B, JCHAIN, STK26, METAP1, HSPE1, FBXO27, RNASET2, CTSD, RPS13, LMNB1, LGALS7B, CAND1, CAMP, ERAP1, PAFAH1B1, ADGRG6, TPM3, PLS3, TMCO1, CSNK1A1, RAN, SH3BGRL2, AHNAK2, GNAI1, ATP5MF, AKR1B10, PPP1R13L, TTC39B, WLS, CSNK2A3, SOAT1, CWH43, SERPINB9, SPTAN1, RPS27A, ALDH16A1, PPP2R2A, SNX9, SCPEP1, IMPA2, VPS26A, CPNE8, CEACAM5, KPLCE, RAB1A, DLD, SPCS1, RPIA, ATP6V1B1, S100A8, MYO18A, RHOG, TRIM25, ARSF, SERPINB11, PAICS, JUP, RRBP1, PSMD7, RPS4X, SERPINB4, LYN, NOP58, SERPINA12, PEBP1, SUGT1, ISOC1, TMED4, HMSD, DSTN, SOD3, GPNMB, PSME2, VAMP8, EIF2A, AKR1A1, RPL13, HCLS1, HPGD, CHI3L2, MYO1D, TST, SMPDL3A, TMX1, DCTN6, CUTA, STX4, TMPRSS13, RNASE4, CLN5, LDHA, DNPEP, TRPM4, LMNB2, ERLIN2, SACK1H, CHMP1B, EPHX1, ANXA1, VTN, PLA2G4D, PM20D1, CPNE3, ANO8, H2AX, PERP, YIPF1, AQP5, EBP, CFAP20, PCBP2, LRG1, GSN, DUSP14, STT3B, RBP1, RPL37A, GDI2, NRM, PRPSAP2, NIT1, GNA15, DCD, TUBB4A, NXF1, QDPR, ARPC3, RPL35A, WBP2, MYO1C, NDUFA13, BCAP29, MYH1, CPM, ANXA8L1, WARS1, PSMD13, SFRP1, LASP1, IER3IP1, ENDOU, CA3, SLC6A14, HSPA1A, NDUFS8, LRRC15, EIF3E, SLC25A3, BTD, KRT3, PSMA7, VTI1B, SEPTIN7, SLC25A12, CARD18, MGST3, APIP, UBE2I, UBL3, PGM2, SRI, MTDH, VAT1, ZNF587, TOP1, RAB7A, ATP6V1G1, NLRX1, VDAC2, BPIFC, FKBP2, SGPL1, NDUFB9, ELMOD1, PEPD, KRT1, PDCD6IP, PRR4, RAB3D, FAM25A, BPIFA2, ATP5F1A, MTCH1, TAPBP, PSMD1, LAMTOR1, RPL30, NUP210, IST1, CSNK2A1, EZR, C1QBP, ERH, MACROH2A1, DDX39A, COPE, CAPNS2, CAPG, DPP3, BPIFB1, LAP3, PRH2, GSTM3, MAGOHB, COPB2, HRG, ABCD3, S100A6, MMP9, CYFIP1, SMU1, STOML2, RPL19, PITHD1, RAB14, FUCA1, NUTF2, CHMP4B, PLD3, EIF3K, AIFM1, XPOT, SDCBP2, EHD4, MAPK13, VPS18, UCHL3, PPP1CB, KPNA3, DSG1, PPCDC, GK, GSDMC, TUBA4A, ATRN, VPS26B, PYCARD, SELENOT, GPRC5C, ABRAXAS2, RAB21, MMP7, GOLT1B, PSMB2, NSFL1C, EIF3A, TSN, DTD2, ACTN1, EIF3H, PLA2G4B, ATP5MC3, RPL10, SPRR1B, IL1RN, AGL, CAPN12, AHSG, KRT79, AIMP2, HNRNPR, CLEC2A, SPRR1A, GDA, LCP1, NUP155, BCAP31, LIPA, GDI1, NUDT5, BUB3, TUBA1B, HPCAL1, SLC38A7, FURIN, REEP5, IARS1, MEMO1, ECHS1, CEACAM6, MBOAT2, ACAA2, PSMC4, PADI1, SACM1L, TPRG1, LAMTOR5, NDUFS7, LYPD3, CD59, HSPA4, RAB5B, ATP6V1C1, TAP2, TMEM205, MYCBP2, ALDH2, CALML5, FERMT1, DHRS7, DYNC1I2, MTHFD1, DDX5, AADAC, PLBD1, COPG1, ATP6V1E1, HNRNPU, C4A, PRKAR2A, RPL6, MT-ND4, STRAP, TGM1, SFN, FLII, IQGAP1, UROD, SLC1A5, EHD3, GLA, TUFM, AGO2, HSDL2, ESPNL, HTN3, HSPA9, SDF4, COL6A1, WDR77, RTRAF, DPM1, STX7, STARD10, ANXA5, ATP6AP1, UCHL5, PDIA6, PCBD1, ACP1, KPNA5, SF3A1, PLBD2, BAG3, PSMD5, MAP4K3, EFTUD2, AP2A1, APOLD1, CTSA, AGO1, ARL5A, SERPINB6, LHPP, UBE2N, DDT, KIFC3, PSMD4, ARPC2, TGM5, CMPK1, PSMC2, VWA5A, CNDP2, UFC1, PRKRA, THEM5, GSTZ1, NHERF1, WDR25, ELOB, B2M, CPT1A, SEC61B, RPL8, PYGB, TMPRSS11D, LBR, BKGD, IMPA1, PLEC, HNRNPK, APMAP, PPME1, NUDT16, AGBL2, ARF3, ACTR2, LOC102723971, NONO, FABP5, LCN15, KLK11, AIMP1, EXOSC6, DDX3X, THOP1, WDR5, IL36B, EIF3D, HMGN1, CST2, CSTF3, RBKS, DPM3, TUBA1C, MAGT1, GSR, PPT1, NAGA, PEF1, STIM1, BPIFB2, TM7SF2, IMPDH1, ARFIP1, TRAM1, ACE, APOBEC3B, AGA, CNNM4, VPS41, CD14, SCRN2, CSRP1, GSK3B, FUS, RCC2, ARF1, YARS1, GSDMA, CHMP5, BLMH, BBOX1, ARHGEF10L, ITPKC, ASS1, ARHGAP1, TAGLN2, ETF1, ENGASE, ANXA9, PGRMC1, CCT4, PDIA4, VAMP7, APOE, VTCN1, GSPT1, STS, H1-4, SEC31A, GBA2, ACTG1, PRSS3, HADH, LAMTOR3, SELENOI, PRPF8, SLC27A4, MAP4, AZU1, MINPP1, RPL7, TMEM41A, ZNF185, CRIP2, CP, PLA2G4A, PRB4, NIPAL4, PWP1, PSMB1, ELANE, SLK, G3BP1, TMEM256, LOC102723407, CAMK2G, AGO3, TUBB2A, KRT33A, EIF5, RPS24, RPLP2, WDR91, EVPL, ATP5MK, FGD6, PCYT1A, ITPR3, IDH3A, ATP5MC1, ABHD14B, COL1A1, COX7A2, ASH2L, EPHX3, SH3BGRL, VPS4B, PSMD11, IGLL5, PKM, NCLN, ACO2, SNRNP200, DDAH1, HLA-A, TMEM258, GALC, SDCBP, HIGD1A, CA6, SCFD1, PLTP, PGK2, CLDN4, MAN2C1, USP7, GNAS, APOC2, SUMO4, GABARAPL2, PLAA, SMR3B, AP1S1, HDGF, TWF2, RPS21, ANKRD35, BTF3, SPTLC1, CPQ, PURB, MT-CO3, RER1, EMD, SEPTIN2, GC, SCIN, CANX, DDB1, KHDRBS1, RRAGC, PARK7, SUPT16H, SF3B3, RTN3, AP1B1, MPI, PSENEN, LSR, CBR3, RTN4, NPTN, RPL36A, GPX1, H2BC12, GRHPR, DSC1, YBX3

Column: 41467_2026_78415_MOESM5_ESM.xlsx-Fig_4F--S_SN
Genes (1696): PLRG1, EIF3M, SCGB2A1, OXSR1, PADI1, MUC21, CAST, EIF3A, NUDT16, MARCKS, APEH, CKB, AP1G1, GPKOW, PSMD2, RPL14, HK1, ERH, MYDGF, VPS29, HACL2, H2AC20, GLTP, RPS15A, ENDOU, PSMB5, AK1, AADAC, ATIC, LCN1, EML4, GBP6, YOD1, TRAM1, CEACAM6, VTN, PTPA, TMEM165, TM7SF2, SERPINB1, SET, ACAD8, STARD10, UBE2K, PCYOX1, NCKAP1, GDE1, PPA2, CMPK1, AP2B1, RUVBL1, RPL26, RPL10, RPN1, LTA4H, CNNM4, VCAN, ARHGDIB, IFI30, FABP5, AGO2, COX7A2, RTN4, TUBA3C, SEMA7A, CST5, IL36RN, ILF3, DYNC1LI1, RPS13, PAXIP1, ABCA12, IL36G, FDPS, PFKL, LCP1, TAGLN2, EEA1, PREP, KRT78, HSPE1, QDPR, GLUL, ATP5F1A, RDH12, FIS1, EIF3D, TM9SF4, TUBA4A, ACER1, NPM1, PTBP1, AKR1A1, CTSG, IMPDH1, PLBD2, PLD2, CAPN1, ENO1, HSD17B8, WDR91, SNRPD1, GNPDA2, DHRS1, TXN, PSMC5, BTF3, LSS, CTBS, LGALS3BP, CORO1A, BRCC3, GNPNAT1, BCAP31, APOA2, OLA1, ECPAS, CD63, RUVBL2, CIAPIN1, CPNE3, UBC, CRYAB, PPP2CA, TSPO, NUP210, MYL12A, RPS28, FSCN1, SDR16C5, GANAB, AKTIP, MUC5B, CHMP2A, SEC61A1, RPL10A, TCN1, CDC34, SUPT16H, ASCC3, REXO2, PLD3, GNB2, DNAJB1, MUCL1, SIDT2, HNRNPA0, MAB21L4, ARPC4, TMED10, LNPEP, BPIFC, ESYT1, PRDX4, SCEL, ATP6AP1, GCLC, CST2, SBSN, SELENOT, SFXN4, ORM1, SPCS1, STATH, CES4A, SH3GLB2, PSMA4, RPS14, ORM2, CERS4, VPS18, MTPN, GBA2, PKP1, SLC27A4, NLRP10, DDOST, TADA2B, MIF, UFL1, CAPG, FAM25C, PIM3, ATP6V1A, RAB5A, BLVRB, PABPC1, SNRPE, SLC25A6, TOM1, SDR9C7, FAAH2, SPTBN2, TCF7L2, CKMT1B, GPHN, MAL2, AP3M1, EBP, IL37, HNRNPU, ACP7, HADH, CA6, CS, ATP6V1E1, TPD52L2, RPL24, PGAM1, MNDA, GPNMB, HNRNPC, MYCBP2, IL18, SCGB2A2, SLC35F6, CD14, UBE2N, NSF, TGM1, CANX, SERPINB12, SSB, PLB1, SACM1L, PSMB6, RPS8, USO1, NDUFB10, GBA1, TMED2, CNIH4, ARF6, S100A4, CAMK2D, CALM3, POR, TSN, ANXA3, FUT3, TMEM179B, H2BC12, PSMA2, SPNS1, PDXK, STRN, IDS, SLC25A12, SERPINB6, ALOXE3, STX4, RPL22, ACAT2, KRT3, PRDX2, CTTN, ISOC1, EEF1B2, HSPB1, PDCD6, MANBA, GCHFR, USP5, PAXX, SNAPIN, RHOG, S100A11, CCT4, TMSB4X, STXBP3, TPP2, CAP1, MAP4, H3-7, RPS23, SEC11A, CAPN2, SEC11C, PITPNA, PGM2, VAT1, PRTN3, MYO1C, CAB39, KRT33A, PRB2, KLK10, COL1A2, BPNT2, NOMO2, AKR1C1, KIF5B, UBA1, ATRN, S100A2, EEF2, CORO1B, PSPH, CST3, CEL, CLCA4, RPLP0, LMAN1, GLB1, NUTF2, YWHAG, XPO1, RNASE4, ALDOC, GCA, HPSE, RCC2, UGDH, SPRR4, PDCD10, TXNL4A, ARHGDIA, COPB1, ELMOD1, TMBIM1, S100A10, CES1, PSMB9, AHCY, CYB5R3, TMEM33, CALR, APOA1, SEPTIN8, H2BC14, NMNAT1, DECR1, TUBB4B, RPL38, TMEM43, PYDC1, PRDX5, PAFAH1B1, RPL11, ATP1B1, ALG6, STOM, VKORC1L1, ACAA1, PPP3R1, SUB1, AQP5, RAB14, RBM14, DDX39B, AHSG, CLIC1, COPA, FGB, STRAP, METAP2, ITPR3, CCT8, LRRC15, LGALSL, GFUS, ME1, SSBP1, HMOX1, ERAP1, UCHL3, SCGB1D2, ARPC5L, RPS4X, CFL1, FAH, ATP6V1H, ABRAXAS2, IQGAP1, ARPC1B, HMGA1, HSPA4, PCBP2, TMEM208, GNAS, ACLY, SMAP2, DNASE1L2, MAPK3, PPP1R13L, CDC42, SNX5, NAAA, VPS4B, H2AZ2, TMEM205, TTC39B, TWF1, TUBA1C, CTPS1, TALDO1, ALDH9A1, RTCB, TKT, HAL, CALML3, NADSYN1, GDI1, EIF3C, ERLIN1, VMP1, HMGB1, FGA, NIPSNAP3A, MROH1, PICALM, HSPH1, HSP90AB1, MYO18A, TRIM46, HSD17B12, TIAL1, RCC1, ARPC2, HERC2, MFGE8, EIF2S2, TST, ATP5PO, NME2, PRB1, QPCT, FLNB, RNH1, UBE2I, TXNL1, RPL37A, FBL, IDH1, CCT7, ABCB6, RPL28, TJP2, MYH10, ACTN4, SORD, C3, PGRMC1, NUCLEOLIN, NOMO1, PCBP1, ITIH4, SLK, CTSD, AIMP2, HSPA9, HARS1, PLSCR3, FAM8A1, EIF4E, DHRS11, NCSTN, EEF1A1, GM2A, SERPINB2, VSIG10L, NRAS, CDSN, MVD, UBE2D2, PPP4R1, NAGK, ENO3, SNRPD3, ANKRD22, ARSF, TPI1, SSRP1, TMEM50A, GPI, LGALS3, MLEC, SCARB2, GPR108, EPHX3, PPP2R1A, RAB18, YWHAZ, SOD2, ATP5MG, H3C12, TMED9, SLC12A6, SERPINB4, PTBP3, PLEC, LTF, TECR, HEPHL1, ACOX1, NUCB1, ALOX15B, PAICS, TSSK4, PRSS8, LSM2, GMPR2, ACO2, PSMB7, CTSA, RPLP1, RPL7, CTNNB1, MUC7, VPS35, CPNE1, TUFT1, DSC1, PSMD12, HNRNPK, ATP5MK, PSMB4, COX4I1, RPL32, BTF3L4, RPL31, CCT6A, ACTG1, CYP4F22, SSR4, RPS24, FUCA2, GSTK1, TRIM16, TUBB2A, CBR1, RAN, SOD1, SEC24C, FBXO3, TMEM45B, PGD, S100A9, KATNAL2, PEBP1, ADIRF, KRTDAP, B4GALT1, CDH1, KPLCE, PLIN3, PRH2, SARS1, EIF4H, GBE1, SLC30A1, GSTP1, KIFC3, SKP1, SELENBP1, LMNB2, RPL30, CYSRT1, KDSR, STT3A, CD59, RAB1B, UFD1, UNC45A, CSTA, ERO1A, MAN2B2, AIMP1, PPT2, KLK11, KRT79, PRSS27, PKP3, ILF2, PPP3CA, MSN, ZG16B, STXBP2, KPNA5, HTATIP2, ANXA6, SERPINA1, LSM6, PTGES, POF1B, NAPA, S100A13, AGA, EML6, BRK1, UBL3, NUDC, S100A7A, KLK14, RPL3, RAB2A, NEMF, AGO3, DHRS7, EIF3I, ARSA, GSN, AZU1, SPCS3, WDR1, VCP, DIP2A, NONO, CST6, C6orf58, KDELR2, SNRNP200, DPYSL3, RASAL1, PRR27, RBKS, PSMA5, ELOVL4, RAB27B, TMEM258, CKM, SUN2, SCGB1D1, DNPEP, KPNA3, VAMP8, BLMH, PLP2, LY6D, EIF6, RPL18, RPS16, PPP6R2, TM9SF2, ATP5F1C, APCS, CEACAM19, EMC1, HSPD1, ACO1, TFG, DNPH1, GLUD1, ARF5, ATP6V1C2, TMEM167A, EIF2S1, TNPO1, LPO, HADHB, YWHAH, PYCR3, HBA2, FAM25G, GC, EZR, RALA, GET3, PRPF8, TMX1, SLC39A7, GOT2, PLA2G4A, GALE, H6PD, ACTR3, LAP3, MGST3, IDH2, CERS3, SMPD3, CEACAM5, ACP3, USP15, NANP, PEX11B, GPT, COPE, SPCS2, PWP1, G6PD, H2BC10, CRYBG1, HMGCS1, MYO1D, RBM8A, COPG1, ORC3, IARS1, EEF1A2, PSMD5, CA3, RPS7, NAMPT, PRPSAP2, H2BC9, AMY1A, CRYZ, ANXA8L1, CNOT11, RTN3, ADH7, STARD5, SFN, C1orf116, ALOX12B, CARHSP1, F11R, GLOD4, SEMG1, IMPA1, PYCARD, SPINK5, RPIA, RAB5B, GNS, HEBP2, CP, H3-4, SYNGR1, DUSP14, SRSF7, ALDH7A1, THOP1, WBP2, NDUFB9, LFNG, CLINT1, PSMA6, ANXA5, USP11, PI4K2A, TOMM5, SMPD1, AGO1, PRKCSH, CALM1, GSS, PSME2, NDUFS1, WDR45B, MYG1, SQOR, UQCR10, PDIA4, ABLIM1, CLN8, DDX19A, HDLBP, RPS27, CRNN, RAC1, VDAC3, TMED1, RPL6, DNASE2, APPL2, RRAGC, ANXA4, TM9SF3, COL22A1, GPX2, EIF4E1B, LANCL1, H1-0, ABHD14B, ARPC5, MACF1, S100P, EIF2S3, FAM162A, DDAH1, ATP6V1B2, GDA, RPL18A, CLEC2A, MANF, TPD52L1, CRCT1, CSPP1, DKC1, MAT2A, MSLN, PLCB3, SUGT1, CHMP1B, EVPL, LMNB1, EIF4A3, PPIA, ARL8B, SNRPG, CRABP2, LHPP, MELTF, EIF2B3, BPI, HPX, LSR, UPF1, MAGOH, NPC2, WDR5, ANXA1, BAIAP2, EHD4, LARS1, YWHAB, BKGD, SUMF2, RPL8, ELP4, HLA-A, NIT2, EPPK1, EEF1D, HSPA1B, CREG1, DUOX1, RPL13, KLHL18, STS, CUL3, RARS1, MAPK14, PDLIM5, TUBB4A, YWHAE, MYL6, TLCD1, DPP7, LOC102723407, MDH1, NAGLU, WARS1, CARD18, RPL27, PPP2CB, ACTN1, ALDH1A1, SEPTIN5, DIAPH1, VIM, VWA5A, AHNAK2, GNAI3, KPRP, DLST, SURF4, GLO1, CTNNA1, FDCSP, JCHAIN, PIP, MSMO1, PPIB, RPL13A, SEPTIN11, USP7, DCAF12L1, NDRG1, LY6G6C, NAPRT, MPI, RPTN, FAU, EPRS1, TREX2, PYGL, CRYAA, CRISP3, UGP2, SLC37A2, CEACAM7, PCBD1, AMY1B, ESYT3, ATP2A2, AMY1C, CPE, H1-5, HLA-C, SLURP2, NUMA1, SUN1, ITPA, CCT2, MYO6, SMU1, LDHA, MT-CYB, A2M, SH3BGRL3, AIFM1, C6orf132, PRDX6, SLC44A1, PDLIM2, ATP6V1G1, BZW1, S100A12, ASPRV1, NAXE, BPIFA1, ASL, TRIM25, ARF4, SSR1, ENDOD1, TINCR, SIGMAR1, FAHD1, ST13, PDIA6, FRRS1, RPL36A, NT5C3A, RPL35A, MGLL, WFDC12, PSMC6, HIP1R, TMEM106B, RPS2, HM13, ALOX12, SULT2B1, PSMA1, ATP6V1F, TPD52, ARL5A, PSMD14, ABCD3, ACTA2, TMCO1, PSMB1, DPAGT1, SNRPD2, NPEPPS, DMBT1, RAB6A, KRT1, PSAP, UPP1, NAXD, METAP1, SRPRB, S100A6, AKR1B1, H2AZ1, LCN2, DCTN2, ATP6V0A1, SRSF3, CD109, NRM, EMD, TUBA3D, ALG8, CAT, ACP2, HNRNPA3, NQO2, SEPTIN7, RANBP1, ERP29, MLF2, CUTA, GNG12, PERP, PITPNB, ANG, DYNLL2, GDI2, KCTD5, SPRR3, VPS26B, MYL12B, FASN, BRI3BP, CSDE1, DDX3X, DNAJB11, LDHB, CISD2, IST1, RPL23A, NEBL, RRAGD, ZNF185, APMAP, RAB11B, TTR, PPL, PCMT1, NDRG2, ACTR2, PYGB, CTSV, DLD, CMAS, PLTP, XPNPEP1, TUBB, GLG1, PSMC4, JMJD7, ARG1, PRMT5, BPIFA2, EIF3E, RALB, H2AC19, HBB, QSOX1, NPC1, PLA2G4D, VAPA, HP, PRKDC, AP1S1, HDHD2, DAD1, LACRT, COL1A1, NUDT5, CTSH, DTD1, RPS17, ANKRD35, H2BC15, ACSL1, HNRNPH2, CST4, ZNF587, ATP6V0D1, HSPA2, NIBAN2, SMR3B, ACOT7, NIF3L1, MGST1, APOD, VPS41, COXFA4L3, FARSB, STIP1, PGM1, KLK13, MMP7, ABHD12, DSTN, EIF5A, ATP6AP2, GAA, SDCBP2, TRIM29, EML2, NUCB2, ARPC3, CAND1, STX8, DSC3, MMP9, CLN5, CNP, ALG9, AP2A1, S100A16, DCD, NEU2, IL36B, RHCG, RPL19, DHCR24, PGLS, RPS21, EHD1, GSTO1, SNX3, YIF1A, NBEAL2, HADHA, ANXA7, PRDX1, RHOA, OSTF1, GGH, HNRNPM, ARHGAP29, SNX1, TPM3, PPP1CB, FBXO6, GNPDA1, PSMC3, SNRPF, CTNNBIP1, GPD2, PLCXD1, RPS25, AKR1B10, PPT1, CWH43, NOP56, VPS26A, ARHGEF10L, KCTD12, HTN3, HPRT1, ASAH1, ANXA11, FAM25A, HNRNPD, BBOX1, CA2, EIF3L, SERPINF1, MPST, ECM1, KLK6, H2BC18, FUCA1, PNP, ERP44, SYNCRIP, PDCD6IP, TGM3, SERPINB8, FGD6, PLS3, PSMD8, CES2, GGCT, LRRC59, VARS1, NDUFA13, AGL, FLII, UCHL5, PSMA7, DDX5, GPLD1, TMED5, APOE, BPIFB2, SERPINB13, IDE, LIPN, SEPHS1, VSIG8, CRIP2, MPDU1, RBBP5, GNA11, CSNK2A2, UBB, PSME3, TMPPE, EIF1B, TPM4, HNRNPH1, PRB4, AZGP1, GNA13, ATL3, VDAC1, EIF4G1, WDR77, SLC25A5, CYC1, CSE1L, SEC31A, KPNB1, SEC61G, UROD, ERG28, LMAN2, BANF1, TUFM, SPRR1A, RPN2, YBX3, CBR3, RPL15, EPS8L2, NCCRP1, SERPINA12, EPX, FLNA, RPP30, ANXA2, MAGOHB, GSTM3, STT3B, CRIP1, PSMD13, RBBP9, RPS19, TMT1A, RPS29, ACTR1A, ERGIC1, DSP, NRDC, ACP1, EIF3H, TARS1, PSMB8, GSPT1, RPL7A, CD9, RPS3, ANXA9, PRKAR2A, HRG, IMPDH2, AGPAT3, DYNLL1, HMGN1, PRRC1, CAPNS2, DDX6, SKIC2, SPRR1B, GNAI2, SSR3, PRB3, GSDMA, RAD23B, PSMD7, RPS11, HEXB, LYPLA2, CORO1C, VAMP3, MT-CO2, CPA4, MTAP, PFKP, BABAM2, TMEM40, AP2A2, SRI, CSTB, TAP2, LYZ, UQCRQ, TCP1, MAN2C1, IER3IP1, PTGES3, DPP3, PDIA3, APRT, MOGS, RPL12, GDPD3, VDAC2, PRR4, YARS1, DAAM1, DBI, GART, LAMP2, PSMC2, PGK1, CTNND1, PRSS3, RAB21, XRCC6, ATP6V0C, SGSH, MVP, RNPEP, ARRB1, CDA, DBNL, ATG7, CAPZB, HMOX2, TWF2, SON, IMPA2, YKT6, PNPT1, PFN1, EEPD1, BLVRA, RPS10, CPM, GPR107, NPTN, KCTD4, LGALS7B, TMEM256, NSDHL, SYNE2, RPL21, GCN1, PA2G4, NUCKS1, SYPL1, KRT9, PHGDH, PTK6, RAC2, PON2, LOC102724652, MPO, FCGBP, OTUB1, CYFIP1, HYOU1, CLIC3, GPX3, PSMB3, CNDP2, RPS27A, GSR, NMT1, CAPZA2, YWHAQ, MAN2B1, BPIFB1, COX6C, ACOT11, MYH9, TOLLIP, MYO1E, SACK1H, PURA, RPL26L1, TARDBP, MRI1, COPB2, CAMK2G, DCTN1, EIF1, RNASE7, HMGN2, RPL5, PLBD1, BPNT1, TLN1, TTLL12, GAN, HNRNPDL, DHX15, GARS1, HEXA, PLA2G4B, LORICRIN, UBE2V1, NSFL1C, GLRX, IVL, PGRMC2, CTSL, ACADVL, RNF13, HSD17B4, IL1R2, AP1M2, SRXN1, SLC15A1, RNASET2, TUBB3, IGLL5, GTF2A1, CPVL, TUBB6, CTSC, CLU, DSG3, ESPNL, GMPPB, MDH2, RAB35, BCAP29, PRXL2A, HECTD1, AHNAK, CYCS, ARHGAP1, CARS1, SEC61B, DHCR7, PSMA3, CPNE8, ASS1, FMOD, CCT5, RAB10, HMGB2, RPS6, PTMA, PSMD3, TPP1, ERMP1, PSMD1, ALDH2, RPL23, LYPLA1, EPHX1, RBM3, JUP, U2AF1, TPRG1, PIM1, SOD3, LSM8, RPS26, DPP4, EPN3, EMC7, PTGS1, RPS6KA3, SEPTIN2, CALM2, PHB1, UBA52, RABIF, DSG1, SNRPB, COL6A1, IL1RN, S100A7, OPRPN, CDC50A, SLC30A7, TUBA1B, CASP14, S100A8, PIGR, ELOVL1, CSK, ACTBL2, MAPK1, NIT1, TXNRD1, MIA, KDELR1, NPEPL1, ESD, MFSD11, KLK7, H1-4, PYGM, RAP1B, NKPD1, AKR1C2, HMMR, MYL1, ATP5F1D, HIGD1A, SAMD9, ITPR2, PSAPL1, BTD, KLK9, RACK1, UQCRC2, EHD3, HBD, HSP90B1, PITHD1, GPRC5A, DHX9, THBS1, CHP1, SGPL1, DDX39A, DNM1L, ANO10, DSC2, SCPEP1, RPLP2, KLK5, ARL6IP5, SRM, HPGD, RO60, CYB5R2, SFPQ, CGN, NME1, SNRPN, BAG3, TSG101, DNM2, AP1B1, LAMP1, DIPK2A, NACA, LXN, HSD17B10, RPL35, HSPA8, HNRNPUL2, SLC44A2, UGGT1, DCXR, PSMC1, XRCC5, LYPD3, SERPINB11, KRT6B, SEL1L, NUDT21, TMPRSS11D, GRHPR, CRPPA, COMMD5, BNIPL, ERLIN2, LCE6A, CBR4, DDB1, PSMD11, SYNGR2, A2ML1, CDIPT, HNRNPA2B1, NAGA, TXNDC17, DDX1, ALDH3A2, CCT3, GSDMC, EIF3F, RPS12, CTSB, SCIN, RPS20, RAB3D, GAPDH, RAB25, PRKRA, PTGR1, AP2S1, OTUB2, RNF170, RNF39, CHI3L1, PXMP4, SPTAN1, KPNA6, FH, NQO1, SERPINB5, FKBP4, COMT, PSMB2, KPNA1, CAPZA1, SH3BGRL, G3BP1, H2BC13, PKM, EIF4A1, PRKCD, EIF3B, AARS2, PADI3, TYMP, NHERF1, HSPB8, CPQ, FGG, PSMD6, VTA1, NOMO3, ABHD17B, MEMO1, GALC, RPL4, GOLM1, PHB2, SF3B3, TF, HSPA5, AHCYL1, TGM5, AADACL2, PRCP, HMGN3, MGST2, RPL27A, PEF1, DDX19B, GPX4, VCL, SND1, PEPD, GLA, CST1, SERBP1, MACROH2A1, RPS18, MAGT1, B2M, PLA2G4E, ADK, EFTUD2, P4HB, ALAD, PLA2G2A, PPA1, RPL17, TRPM4, TOMM40, TPT1, LSM3, PRDX3, TMED7, CSNK1A1, RPL34, RPS5, FKBP2, PMVK, DARS1, PLK3, ARL1, DERA, PARK7, SLC25A3, TPPP3, PURB, S100A14, CLTC, TMED3, ARPC1A, MTCH2, RAB5C, GUSB, HMSD, DYNC1H1, PAFAH1B2, EPS8L1, PSME1, HNRNPA1, PPP2R2A, LMNA, CHMP4B, MYH14, ELANE, ALDH16A1, GOT1, H4C16, DDAH2, ETF1, ACOX3, RPSA, ABHD12B, NARS1, C1QBP, H3C13, ALDOA, PPP1CA, OPLAH, ENGASE, HSPA1A, CAMP, CAPNS1, RER1, HSP90AA1, SERPINB3, ARF1, AP2M1, FBP1, MGP, MBOAT2, SERPINB7, CALML5, RAB7A, SERPINA3, CKAP4, H2BC5, EEF1G, IFI16, DDB2, SF3A1, MAPK13, RPS3A, SIAE, TMEM109, ATP5F1B, ALDH3A1, NT5C2, ARF3, RAB1A, AHCYL2, QARS1, LSM7, RPS9
